Gene lists read by software from the paper's tables and supplementary files (Rummagene). Names were converted to human gene symbols, whatever the organism studied; row order is not kept.

Genes (7): ABCA1, ABCG1, ACAT1, HMGCR, HMGCS1, LDLR, YWHAZ
Column: FSB2-38-0.nxml-TABLE_1-Gene

Paper: PMC10953329
